Paper: PMC8954929
Source: Rummagene, which extracts columns of genes from supplementary tables. Genes are given as human symbols even where the study used another organism, and not in the table's order.

Column: ijms-23-02916.nxml--NTRK_Gene
Caption: in papillary thyroid carcinoma [18]. The partner genes for lung cancer are summarized in **Table 1**  NTRK fusion gene partners in lung cancerNTRK1MPRIPCD74SQSTM1IRF2BP2TPRNCOR2EPS15TFGF11RNTRK2STRNNTRK3RBPMSEML4
Genes (15): TFG IRF2BP2 STRN SQSTM1 NCOR2 EPS15 TPR RBPMS NTRK1 MPRIP NTRK2 F11R EML4 NTRK3 CD74
